Paper: PMC13705246
Source: Rummagene, which extracts columns of genes from supplementary tables. Genes are given as human symbols even where the study used another organism, and not in the table's order.

Column: v1.xml-Table_A1-Gene
Genes (52): GADD45A, RHOD, RCAN2, CHPT1, INSYN1, F5, PMF1, LAMP2, MEAF6, LYPLAL1, LETMD1, H2AZ2, CORIN, BIRC7, TEAD2, FBLIM1, DIPK1C, PRDX6, CENPA, SMTNL2, DDIT3, PRMT2, CHCHD6, IFI44L, FEZ1, GPNMB, GATM, KLC2, KIAA1191, MRFAP1L1, ADGRD1, JAK2, HCN2, GADD45G, WEE1, COQ8A, SOCS2, RAB12, GATA6, GRB14, PCNX4, CHMP3, TMEM106C, SDCBP, PPIL1, SCO1, WFS1, ARHGAP24, MAL, DESI1, KCNJ4, BCL2L2

Column: v1.xml-Table_A1-Common_name
Genes (53): SCO1, F5, BIRC7, CHPT1, SDCBP, TEAD2, GADD45A, ADGRD1, RHOD, CHCHD6, GRB14, LYPLAL1, SOCS2, SMTNL2, PMF1, LAMP2, KCNJ4, BCL2L2, PPIL1, GATM, GPNMB, COQ8A, DIPK1C, H2AZ2, CENPA, ARHGAP24, PCNX4, MEAF6, WFS1, JAK2, HCN2, WEE1, GATA6, GADD45G, LETMD1, PRDX6, INSYN1, CORIN, PRMT2, KLC2, RAB12, DESI1, MAL, TMEM106C, KIAA1191, MRFAP1L1, DDIT3, IFI44L, CHMP3, CCL5, FBLIM1, FEZ1, RCAN2
